Source: Rummagene, which extracts columns of genes from supplementary tables. Genes are given as human symbols even where the study used another organism, and not in the table's order.

Genes (5): ADH5, GPC6, HOMER2, JAM2, SLC7A2
Column: cc9-6-e1030-s001.pdf-1-Gene

Genes (6): GLIS1, JAM2, OR9K2, PLEKHG1, SLIT2, STON2
Column: cc9-6-e1030-s001.pdf-3-ADH5

Genes (7): ADH5, FHIP2A, JAM2, NEBL, RIMBP2, SLC7A2, UNC13C
Column: cc9-6-e1030-s001.pdf-4-GPC6

Genes (10): ADH5, ATG4B, CNTNAP2, NEBL, NRXN3, PALB2, SLC71A1, SPAG6, SULF2, ZAN
Column: cc9-6-e1030-s001.pdf-6-Unnamed_0

Genes (10): ADH5, CNTNAP2, CTNNA3, HOMER2, KLHL1, PIEZO1, R3HDM1, RARB, RASGRP3, UTP20
Column: cc9-6-e1030-s001.pdf-7-PLXNB2

Genes (13): ABCA8, ATE1, HDAC9, JAM2, MCTP2, MGAT5, MGLL, PALB2, SLC6A1, SULF2, VPREB3, ZAN, ZNRF2
Column: cc9-6-e1030-s001.pdf-9-SLC7A2

Genes (8): CNGB1, JAM2, MACF1, PLXNB2, PRKAG2, PRP4K, TRHDE, ZAN
Column: cc9-6-e1030-s001.pdf-10-Unnamed_0

Genes (12): CAMK1D, CHAT, CTIF, DPYD, FRMD4B, GLT1D1, JAM2, LRRC57, PRODH, USH2A, YIPF1, ZBTB7C
Column: cc9-6-e1030-s001.pdf-11-LOC107984878

Genes (7): ADH5, BACH2, CNTNAP2, EHBP1, PHF20, PIEZO1, UBXN4
Column: cc9-6-e1030-s001.pdf-12-Unnamed_0

Genes (10): ADH5, CREB5, CTNNA3, CTNND2, DOCK3, ENTPD5, GRM1, HERPUD2, LMX1A, NBAS
Column: cc9-6-e1030-s001.pdf-13-PHF24

Genes (9): ABCA1, APOE, FDFT1, GALNT2, GPAM, MSRA, MTARC1, PMFBP1, SLC2A4
Column: cc9-6-e1030-s001.pdf-15-Unnamed_4

Genes (8): ABCA1, ALDH1A2, APOC3, APOE, BCL7A, HIP1R, PMFBP1, SERPINA1
Column: cc9-6-e1030-s001.pdf-16-HNF1A-AS1

Genes (11): CPS1, FAM47E, GALNT2, IGF1R, INHBC, MLXIP, OXCT1, R3HDM2, SLC6A13, STC1, TDRD12
Column: cc9-6-e1030-s001.pdf-17-ZPR1

Genes (14): BCAS3, C17orf67, CPS1, EXOG, F13A1, IZUMO1, MANBA, PRMT7, RDH14, RERG, SLC7A6, SPIRE2, TFCP2L1, TSPAN9
Column: cc9-6-e1030-s001.pdf-43-Unnamed_7

Genes (11): ABCC10, CEMIP, DAB2, GSDMB, IGF2R, PIP5K1B, RERG, RGS14, RPS10-NUDT3, TDRD12, UNCX
Column: cc9-6-e1030-s001.pdf-106-UNCX

Genes (10): BCAS3, CELSR3, CGNL1, DGKH, DUOX1, GNAS, IFT38, SHISA8, TCF21, USP45
Column: cc9-6-e1030-s001.pdf-108-ARID1A_RNU7-29P

Genes (15): ABO, ACVR2A, ANKRD11, BCAS3, CDK12, DPYSL5, INO80, MED4, PIGU, PLEKHA7, PTPN12, SLC22A1, SLC25A45, STC1, TPCN2
Column: cc9-6-e1030-s001.pdf-110-DPF3

Genes (12): BIN3, DCDC1, ETV5, LRP2, NFE2L2, NPHS1, PIGU, PIP5K1B, SLC22A2, SLC47A1, SQOR, STC1
Column: cc9-6-e1030-s001.pdf-111-SIPA1L3

Genes (11): CERS2, FBXL20, IMP3, OGFR, PDE1A, PRKAG2, SLC22A2, THADA, TRPC1, WBP1L, ZBTB16
Column: cc9-6-e1030-s001.pdf-112--

Genes (8): DCDC1, DUOXA1, KBTBD2, LPA, MANBA, NFATC1, PRKAG2, RERG
Column: cc9-6-e1030-s001.pdf-113-PTPN9_SIN3A

Genes (10): ACSM3, ARG1, CTSB, DNAI4, IGF1R, LRP2, PLIN4, SHH, SLC22A3, ULK3
Column: cc9-6-e1030-s001.pdf-114-CERS2_ANXA9

Genes (10): BLK, CCDC158, CEP89, EPB41L5, FAAP24, JPH2, LAMA5, PIP5K1B, SLC47A1, TFDP2
Column: cc9-6-e1030-s001.pdf-115-TFDP2

Genes (14): APOE, CHAF1B, NR1H3, NRF1, PIP5K1B, PRKAG2, SEMA7A, SKIL, SLC22A2, SLC23A1, SMAD7, SOX5, TRIB1, WDR37
Column: cc9-6-e1030-s001.pdf-118-WDR37

Genes (13): DBN1, ILDR1, LHX3, MTX2, NRG4, PDILT, PIP5K1B, PRRC2C, RHOC, RPL19, SH2B2, TM6SF2, UNCX
Column: cc9-6-e1030-s001.pdf-119-LARP4B

Genes (12): ANXA9, BABAM2, BCAS3, DCDC1, DHX40, ELL, KLHDC7A, LPA, PTPN12, RNF2, RNLS, SYN2
Column: cc9-6-e1030-s001.pdf-120-BCAS3

Genes (9): CACNA1S, GSTA2, IGF2, MRTFA, PDILT, PHF7, PRKAG2, SLC22A2, SNX17
Column: cc9-6-e1030-s001.pdf-121-C15orf48

Genes (9): ASAH2B, B4GALT1, FAM135B, LARP4B, SHROOM3, SLC34A1, TFDP2, TSPAN9, ZCCHC10
Column: cc9-6-e1030-s001.pdf-122-SLC34A1

Genes (9): DAB2, IMPDH2, KCNQ1, MYH7B, NFATC1, RGS12, SLC22A2, SLC6A13, SYPL2
Column: cc9-6-e1030-s001.pdf-124-CTSS

Genes (9): AFG2B, CYP24A1, FAIM2, GCKR, MAP3K11, TFEB, TMEM266, UBE2Q2, WDR72
Column: cc9-6-e1030-s001.pdf-125-UNCX

Genes (9): BABAM2, BCAS3, C3orf62, GNAS, INS-IGF2, LRP2, SLC47A1, STYXL1, TFDP2
Column: cc9-6-e1030-s001.pdf-126-ETV5

Genes (7): DACH1, GCKR, NFATC1, SHROOM3, SMAD7, STAC2, WDR1
Column: cc9-6-e1030-s001.pdf-127-A1CF

Genes (11): CYP24A1, LRP2, PDILT, PFKFB2, PRKAG2, RNF123, SHROOM3, SLC6A13, SLC7A9, TFDP2, TSPAN9
Column: cc9-6-e1030-s001.pdf-129-UBE2Q2_DNM1P49

Genes (10): BCAS3, BCL2, DACH1, KCNQ1, MGMT, MYPN, PPFIA2, PPM1J, SLC22A1, SLC7A9
Column: cc9-6-e1030-s001.pdf-132-E2F3

Genes (12): BBS9, BCAS3, C9, DCDC2, DUOX1, HOXD10, KCNQ1, NFATC1, SACK1B, TFCP2L1, TMEM266, TNRC6B
Column: cc9-6-e1030-s001.pdf-133-RSBN1L_TMEM60

Paper: PMC10796137
